Paper: PMC10091664
Gene lists read by software from the paper's tables and supplementary files (Rummagene). Names were converted to human gene symbols, whatever the organism studied; row order is not kept.

Column: 12906_2023_Article_3942.nxml--Gene
Caption: µL, and the added volumes of TB Green Premix Ex Taq II, forward primer (**1**)  Sequence of oligonucleotides used for RT-qPCRLepRJAK2STAT3POMCAGRPNPYGAPDHGLUT4IRS-1PI3KAKT
Genes (8): AKT1, JAK2, GAPDH, SLC2A4, POMC, AGRP, STAT3, NPY
